Source: Rummagene, which extracts columns of genes from supplementary tables. Genes are given as human symbols even where the study used another organism, and not in the table's order.

Genes (45): ALX4, ARHGEF10, ATP2A1, BBC3, BCL2, BRSK2, DNAJC10, EN1, FGF10, FGF8, FOXC1, FOXC2, FOXE3, FOXF1, HAND1, HOXA3, HOXA5, HOXD11, ISL1, ITPR1, MECOM, MSX2, MYBPC3, MYL2, NKX2-5, NOTCH1, OSR2, PPP1R13L, PTCD2, RACK1, RAPGEF3, RBPJ, RDH10, RYR2, SIX1, SMAD3, TBX5, TFAP2A, TGFBR3, THRA, TMBIM6, TNFRSF10B, TNNC1, TWIST1, WNT7A
Column: main.nxml--Gene_Symbol
Caption: 984 DMP–DEG pairs (Fig. 3), gene ontology (Fig. S11), 45 cardiac ventricle development-related genes (**Table 1**)  List of the 45 genes characterized by GREATALX4ARHGEF10ATP2A1BBC3BCL2BRSK2DNAJC10EN1FGF10FGF8FOXC1FOXC2FOXE3FOXF1GNB2L1HAND1HOXA3HOXA5HOXD11ISL1ITPR1MECOMMSX2MYBPC3MYL2NKX2-5NOTCH1OSR2PPP1R13LPTCD2RAPGEF3RBPJRDH10RYR2SIX1SMAD3TBX5TFAP2ATGFBR3THRATMBIM6TNFRSF10BTNNC1TWIST1WNT7A

Paper: PMC5035344
